Paper: PMC10955299
Source: Rummagene, which extracts columns of genes from supplementary tables. Genes are given as human symbols even where the study used another organism, and not in the table's order.

Column: mmc2.xlsx-Sheet1-Gene_Symbol
Genes (1083): CASP1 ALDH9A1 C9orf72 S100A9 ITGAL EPHX1 HBA1 GDF15 C1QBP HSPA9 UCP1 SCP2 NTRK2 NR2C2 XDH SMAD3 CCND1 NDUFV1 CTSD FMO4 F2 GSTO1 ALAD GPX5 TTN PRORP CD40 DAXX EIF2AK3 PIK3C2A THBD OSGIN1 SCO2 BCL2 CPT2 FMO1 TRAP1 MDH2 CYP2D6 SYNPO2 PTK2 BBC3 CYP20A1 UGT1A6 TXN2 AOX1 VNN1 EPO BRCA2 RAC2 ALDH1A1 OGG1 COL4A1 VCL PPIA HSD17B10 KCNE2 PLA2G7 IL13 LGALS3 MRPL44 CBS QDPR AHR PTPN11 POLRMT PRKD2 SDHA MT-ATP6 NCF2 HERPUD1 PIEZO1 RBM4 AQP1 PPIF BAX HTT TARDBP ACO1 VHL BCL2A1 CHUK GSTT1 SLC17A5 LONP1 CYB5A AHSP HDAC1 MSRB1 ATP13A2 HSP90B1 CDKN3 TMEM161A LTF NDUFA6 GTPBP3 TRAF6 IDO1 NUDT1 APP FARS2 STAT3 TH MAPKAPK5 LMNA APOA2 CFTR STK11 RPTOR MRPS28 APOB ACADM TGFB1 NOSIP ESR2 ATF6 IL1A PRDX3 CREBBP UCN2 DUSP19 CHCHD4 ITGB3 FASN GLRX2 CNR1 HTR1A WRN EPX CYC1 LPO TIA1 TRIT1 ETFA NDUFV3 DNM1L DNM2 ARNT SNAP25 GUCY1B1 NDUFS2 VEGFA GRIN2B MYH7 TP53 MAPK13 GRIA1 MRPL12 TIAL1 PCNA CPT1A ATF4 RPS6KA4 POLR1C CPT1B OPA1 COX5A AKAP9 TP73 DES CDKN2A PPOX F5 ECHS1 MICOS13 LDHA MUTYH PTGS1 AGTR1 FOSL1 FAS ALOX15 MAPT ETFDH PSIP1 C2orf69 HBG2 COL2A1 EP300 TNF TEK CYP3A5 SIGMAR1 GCLC MT-ND1 GRB2 CRH NDUFS6 RCAN1 LYN CD44 TXNIP MAPK8IP1 MYH6 TXNRD2 NOA1 APEX1 RYR2 RAC1 ABCD1 LPL TLR4 NOD2 COX4I1 VCP TYMP PENK SST LYRM4 MSR1 MAP2K4 EPHX2 PRODH HMOX2 SERPINA1 CCL4 CLU GGT1 EPAS1 RNASE3 SLC4A1 NPM1 DMD VCAM1 PRDX4 HSF1 ITGB2 MT-CYB DDAH1 OGDH SLC7A1 MFN2 FOS SPP1 GPX7 CRHR1 ATF3 STIP1 NOX4 FYN GLO1 STUB1 HCRT CRP SLC22A5 EHHADH PDYN LEP ZFP36 ATR FBXL4 TP53INP1 G3BP2 CD40LG CDK6 ETFB SELE XIAP NDUFA2 KNG1 SELP TYR SLC1A2 MMP9 ITPR1 NDUFS7 COMT PRKAA1 REN CSF1 PIN1 PIK3CA ZC3H12A G6PD GCDH NDUFS3 GSR MAPK12 ELANE SRC AKR1C3 STK4 NR3C2 CS CASP2 PDK1 NDUFAF2 CYP2J2 RHOA INS PINK1 CASP9 ABCA1 BMP6 ISCU ERCC2 AKT1 SLC25A1 IREB2 MAP3K1 S100B CRHR2 PDIA2 CDC25C ENDOG MSRA CD36 PARK7 GSTZ1 MYLK ATM PPP5C INSR GUCY1A1 SIRT2 MTFMT CHAT CALCA GATC PLA2G2A PRKAA2 NPPA NDUFV2 PDLIM4 SMG1 APOE ACAA1 FXN ITGB1 PTGS2 SORD TAMM41 NOTCH3 ASPH DUSP1 EIF2B5 S1PR1 JUN ADCY10 PPP1R12A SDHB ALDH3A1 IKBKB ANGPT1 CYP19A1 NTHL1 TFAM PPP1R15A STAT1 MAP2K1 PRKCH MT-ND2 MAPK11 ADCY5 IL6 MYC LDLR MTR CREB3L1 SOD2 NDUFB9 VDR HMGCR SLC25A3 HDAC6 NDUFB8 DHCR24 MMP13 CASP8 GATB SLC7A11 ENC1 MRPL3 F8 EPHA3 CAV1 GFM2 TIMM22 COX6B1 GSTM5 STK24 HBA2 RXRA HMGB1 HDAC2 PLAT CPOX NDUFA12 E2F1 STK25 UCN3 GLUL HSP90AB1 ANXA5 CYP17A1 SCARA3 FGF2 P4HB TXN FTL ACOX1 MTO1 ADPRS OXTR SENP3 UQCRFS1 NDUFA8 CASQ2 TREM2 FKBP5 MAOA SIRT6 KCNMA1 PLAUR CYP2E1 JAK2 TAC1 MRPS7 CAMK2G PTS AGER BACE1 GPX3 NR1H2 ADCYAP1 IL18 GJA1 PNPT1 TOP2A ACHE GPX8 KCNJ5 NQO1 VIM RB1 GSTA4 FASLG ACAD9 CTSB NDUFAF1 HTRA2 OXSR1 TIPE1 HDAC9 ITGA2 ATP5F1A GPX1 AR F3 SLC25A26 FLT1 DECR1 BCHE NFKBIA TG MAP2K3 GPT NDUFA1 HADHB KL RPS27A HPRT1 ADH5 RELA CDKN1B ACP1 CREB3 HSPA8 GSTM2 PC BRAF BCL2L11 CCL2 EIF4G1 BCL2L1 CDC42 AGRN CALM1 CYP2C9 SDHC BAG3 ALPP OGFOD1 IGF2BP1 MANF CCK OSER1 PARP1 ANGPT2 ADIPOQ VARS1 ACE2 SOD1 NLRP3 SUOX EIF4E BCKDHB PDIA3 ATP5F1B GFM1 GPX2 SRF CYP1B1 ALDH3A2 FANCD2 PRKD1 CAPN2 PML MRPS14 SCN4A HSPA1A DDX3X MIF G3BP1 LRRK2 EME2 CCL5 PPIG SELL GAPDH TSPO SCD CYP1A2 ALB FOXO3 HADH ACOX2 TFRC MAP2K2 FMO2 STK39 ERN1 NOS1AP FAAH FGF7 MMP1 ALKBH1 PDHA1 SCARB1 HIF1A MAPKAPK3 PRKAB1 KCNQ1 TRIB3 MTHFR SIRT3 PRL UCP2 EIF2S1 MAF RPS6KB1 MB CRYAB PON2 PSEN1 GCLM DUOX2 IGF1 NFS1 BDKRB2 FAM120A NARS2 SLC25A4 UCHL1 CLEC4A ADRB1 HFE TF HSPA4 BIRC5 HSD17B4 IL2 EGF NAMPT H6PD NR1I2 IL1RAPL2 ALKBH2 MSRB2 EIF4EBP1 IMMT NOTCH1 TNFRSF1A GSTA1 GUCY1A2 PKM PRKDC IL1B IGF1R IFNG PLAU ADA ACO2 PARG CYP2B6 PRDX6 KCNH2 HSPD1 MT-ND3 PLA2G4A SQSTM1 NOL3 TNFRSF1B BAD CYP3A4 PRKCG ELK1 HTR2A SERPINF1 ESR1 EGR1 KRAS DSPP SLC8A1 KLF2 MAP3K7 HAO1 ICAM1 DDAH2 IL15 ABCB1 KEAP1 TJP1 NAT2 CASP3 NEIL1 NDUFS8 SERPINE1 FOXO1 MRPS16 ROCK1 AIFM1 REST FMR1 MTOR UCP3 GSS CYP1A1 HGF OMA1 CIRBP OPRM1 DLD AGT RET ME1 ACTA1 ADH1C BLVRB LCN2 BAK1 SP1 ASS1 CYBB CYB5R3 ACADS GBA1 GFER GAD2 NOX1 ACADVL EGFR THBS1 HSPG2 CCL11 TRPV4 NDUFS1 IL1RN ALOX5 HSPA5 ANK2 MAP3K5 ADORA2A SHC1 TACR1 CYP11B2 ATXN2L OLR1 SLC25A20 GPX6 RARA EDNRA RANBP2 CASP7 LBR ERO1A NCF4 GSTM1 IRS1 AIFM2 MT-ND4 CARS2 GSTA2 TPH1 GDNF SYK JUND CDKN1A PRKCZ FGF1 RPA1 HYOU1 NDUFA10 DYNLL1 GSTO2 IL17A LOX NDUFS4 GADD45A AKR1C1 TPM1 MRPS34 ABL1 EEF2 PNKD CYP24A1 OSGIN2 HPX CSF2 IDH1 MRPS2 PIK3CB CYP2C8 OXA1L ASL CHEK2 PIK3CG CHKA NPY KCNE1 TRPV1 PIK3R1 PAH ATP5MK TLR2 BECN1 PDE5A SESN2 CCN2 YBX1 SESN1 PTEN CYP11A1 HMOX1 POMC TNFSF10 PTPN1 ADH7 CYP4A11 SCN4B NDUFC2 HSPA14 SLC18A3 DSP MTRFR NOX5 ACACA GLUD1 GSTM3 OXR1 EEF1A1 IL10 PON3 MTRR LPA AMBP CDK5 CYP27A1 MSRB3 CHCHD10 MAP2K7 IL3 PTPN6 ADM PPARD PRNP NFE2L2 TERT SRXN1 RORA MUC5AC GPX4 FH COA8 SNTA1 PLCG1 CRYAA DDIT3 PVALB POLG ATP2A2 SELENOP GHRL GRIN1 CHEK1 CRAT BRF2 AS3MT BDNF NOSTRIN CDK1 KDR PRDX5 CDK2 ELN HP RYR1 FN1 PON1 ERCC6 AOC3 CAPN3 TNFSF11 BNIP3 AKR1A1 TRPA1 HMGCL EDNRB SDHAF1 SMPD1 DLST KRIT1 EPRS1 ABCC1 GH1 CREB1 ARG1 VARS2 CYP4F2 DBH HSPA1B HBB S100A8 CYP2A6 NGB SGCB PRKN MGST2 WARS2 SELENON MCL1 SLPI EIF2AK4 FBN1 GSTP1 MMP3 ODC1 MDM2 CUL3 TIMP1 PDE4A PXN ATP1A3 IFNA1 EIF2AK1 RAF1 UGT1A1 AARS2 CDK4 CCL3 FASTKD2 DAPK1 APOH ATF6B CAV3 NRF1 PTPN3 PRKCD ALOX12 RUNX2 DYRK3 HSPA13 RETN CALM3 MLYCD LTA EIF2AK2 XBP1 CACNA1C SLC1A3 CXCR4 MT-ND5 TRAF2 TGM2 GLRX ELAC2 MRPS22 DRD2 SERP1 NCF1 ALOX5AP PRKCA TGFB2 TTR PGD IAPP PTCD3 ADRB3 CYCS HBEGF MAPKAP1 TRMT5 PPARA TNFRSF11B ALDH2 SOD3 GSTM4 MAPK14 CTNNB1 SYVN1 MUC1 NOS3 EARS2 ADAMTS13 FTH1 PRKCB MICB LIAS NOS1 VDAC1 SETD2 PTH CAT DPP4 AKR1B1 VIP KCNJ2 BRCA1 APAF1 PPARG MIEF2 HRH2 H2AX ERCC8 MIPEP SLC1A1 SGK1 ATG9B ADRB2 QRSL1 FTO TRMT10C ADCYAP1R1 CYBA MRPS25 TRPM2 CEBPB HRAS KCNJ11 FMO3 OXT MRPS23 DNMT1 APOA1 KLF4 YARS2 SNCA MAPK8 IKBKG VASP SFXN4 NOS2 UQCRQ XRCC1 TPO NDUFA9 GFAP ACAD11 PRDX1 TARS2 POR NFKB1 CP PSEN2 CXCL8 MMP2 DLAT SFPQ ACTB MAPK3 ELAVL1 MICAL1 GCH1 NFE2L1 ATF2 EDN1 IL11 CYP3A7 PPARGC1A ATP5F1E SDHD NDUFB10 TSFM CALR SLC6A3 ZFAND1 PLA2G6 PABPC1 FOXO4 CACNA1S HSP90AA1 CYP2C19 MAPK9 NEIL2 SLC2A1 SLC6A4 MAP2K6 LCAT UCN TLR9 PRKG1 MPO TRDN MAPK1 PREP SLC2A4 PTGIS ANG ACADL VWF BCS1L NGF BMP2 GSK3B FDXR UBC PTK2B GAL HLA-B PRDX2 SCN5A ACE PLG FUS KLK3 MAOB CYGB IL12B MAPKAPK2 CASP4 MMUT NUDT5 ARG2 MGST1 CXCL10 VKORC1L1 CDH5 DLG4 TECRL CXCL1 RAD51 PECAM1 IRF1 IL1R1 DNAH8 BACH1 TXNRD1 PTPA ANXA2 MT-CO3 ITGAM NR3C1 MBL2 IL4 GATA4 TUFM MAPK10 HSPB1 NDRG1 CHGA SIRT1 HADHA SMAD2 MT-CO1 GLA TLR3 RPS6KA5 TBXA2R JUNB CALM2 NPPB MT-CO2 MICA
